Paper: PMC10522370
Source: Rummagene, which extracts columns of genes from supplementary tables. Genes are given as human symbols even where the study used another organism, and not in the table's order.

Column: aging-15-204999-s002.xlsx-Supplementary_Table_3-Supplementary_Table_3_Differentially_expressed_genes_from_CGGA_based_on_risk_score
Caption: function, we acquired the differentially expressed genes (DEGs) between the high-risk and low-risk groups (**Supplementary Table 3**)
Genes (161): CDH22 PRMT8 CPLX2 CABP4 CLEC5A PRKCG CACNG3 THBD SVOP PVALB ESM1 FAM163B SYNPR SAA2 SGO1 TDO2 RASAL1 RTBDN ITGA4 TNNT2 HOXB3 ABCC3 GALNT3 GJB6 MXRA5 CXCL10 JCHAIN CACNG2 GABRG1 IQSEC3 EMX1 PLA2G2A IBSP CHGA WNT7B HOXA10 WSCD2 DDN ENPEP KCNK3 RAB42 CLCF1 FCGR2B SLC8A2 GBP5 LTF CHRM1 SOHLH1 MPPED1 SYT13 GABRB2 HOXD11 CYP27B1 PLEK2 SHISAL1 WNT10B HOXB7 PTX3 RBFOX3 TNFAIP6 CDCA2 CAMK1G HBQ1 CBLN2 SLC6A17 CKMT1B CA3 SV2B HS3ST4 CKAP2L ST8SIA3 STC1 NEUROD2 LIF KCNA1 KCNC2 TNFRSF11B SKA1 SYN2 SRPX2 MYT1L IGF2BP3 SERPINA5 CSTA DMRTA2 VSTM2A SLC32A1 HOXB2 GABRG2 MEOX2 TNNT1 HOXA7 PI3 COXFA4L3 HOXD10 HAS2 GPR65 SCRT1 HRH3 SMIM43 TREM1 MELK HOXD9 RTN4RL1 GABRA1 DLGAP5 KCNT1 CLEC2L ASPM C6orf141 MAL2 KCNK4 CCR5 GPX8 HOXC10 KCTD4 ARSJ SLC30A3 LOX ADAM12 ELF4 EPHA10 SAA1 COL6A3 SLC1A6 ADGRE2 LRTM2 COL8A1 CHRNA9 PACSIN1 EN1 IL6 FCGR2C SNAI1 IL1RN HOXA4 FAM111B CUX2 TBR1 POSTN ATP2B3 IGF2BP2 CXCL8 CEP55 CDH18 PTPRT GDF10 CELSR1 KYNU HOXA5 GABRA5 CKMT1A GRIN1 MMP9 TRIM67 SHOX2 GAD2 GAS2L3 TTK CLSPN KDELR3

Column: aging-15-204999-s003.xlsx-Supplementary_Table_4-Supplementary_Table_4_Results_of_drug_sensitivity_based_on_13_prognostic_signature_genes
Caption: Doctaxel, Cyclopamine, Camptothecin, and Bicalutamide. The other potential compounds could be seen in the **Supplementary Table 4**
Genes (12): NUDT11 EIF4G3 GEMIN5 DCP2 WDR4 EIF4A1 CYFIP1 LSM1 IFIT5 EIF4E1B NCBP1 METTL1
